Source: Rummagene, which extracts columns of genes from supplementary tables. Genes are given as human symbols even where the study used another organism, and not in the table's order.

Genes (199): ABRACL, ACTB, ACTG1, ACTR3, AKR1A1, AKR1B1, ALDOA, ANAPC11, ANXA11, ANXA2, ANXA5, AP3S1, APLP2, APRT, ARHGAP18, ARL6IP1, ARPC1B, ARPC2, ARPC3, ARPC5, ATP1B1, ATP1B3, ATP5F1B, ATP5F1E, ATP5ME, ATP6AP1, ATP6V0D1, ATP6V0E1, AURKAIP1, B2M, BCAP31, BNIP3L, BRI3, CALM3, CAP1, CAPZA1, CD164, CD44, CD63, CD84, CD99, CDC42, CFL1, CHCHD10, CHCHD2, CITED2, CLTA, COMT, COPE, CORO1B, COX6A1, COX6C, COX8A, COXFA4, CPM, CREG1, CSTB, CTSB, CTSL, CTSS, CTSZ, CYBA, CYSTM1, DBI, DHRS9, DNPH1, DSTN, DYNLL1, EIF4G2, ELOB, ENO1, EPB41L2, ERH, EVL, FABP5, FBP1, FDX1, FGR, FTH1, FTL, FUCA1, GAPDH, GLUL, GNAI3, GPNMB, GPX4, GRN, GSTO1, GTF3A, GUSB, H2AZ1, HADHB, HLA-A, HSP90B1, HSPA8, HSPB1, IGSF6, INSIG1, IQGAP1, ISCU, ITGB1, ITGB2, LAMTOR5, LCP1, LDHA, LGALS1, LGALS9, LGMN, LILRB4, LIPA, LRP1, LRPAP1, LRRFIP1, LSM4, LSP1, LTA4H, LTAP1, MDH1, MFSD1, MGAT1, MGST3, MICOS10, MSR1, MTPN, MYL6, NCF2, NDUFA2, NEDD8, NPC2, NUCKS1, P4HB, PARK7, PDIA3, PDIA6, PEBP1, PFN1, PGAM1, PGK1, PKM, PLA2G7, PLBD1, PLEK, PLIN2, PPDPF, PPP1CA, PRDX1, PRDX6, PRR13, PSMA7, PSMB3, PSMD8, RAB13, RAB2A, RAD23A, RGS1, RHOG, RNF181, RTN4, S100A11, SAMHD1, SCARB2, SDCBP, SERBP1, SERF2, SET, SH3BGRL, SH3BGRL3, SLIRP, SNRPB, SNX3, SOD2, SPCS2, SPI1, SPP1, SRI, SRP9, SSR4, TALDO1, TIMM13, TIMP2, TLN1, TMED10, TMED2, TMED9, TMEM59, TMSB4X, TPM4, TPP1, TSPO, TUBA1B, TYROBP, UBB, UCP2, UQCRFS1, VIM, WDR1, YBX1, YWHAZ, ZYX
Column: media-2.xlsx-LAM_genes_in_BHLHE4041_regulons-Human_and_mouse_LAM_genes_in_BHLHE40_and_BHLHE41_human_and_mouse_regulons_see_BHLHE40_41_regulons_sheet
Caption: in (1) and refer to them as “LAM genes with promoters proxy-bound by BHLHE40/41” (**Supplementary Table 2**)

Genes (296): A2M, ACADVL, ACTB, ACTG1, ACTR2, ACTR3, AKR1A1, AKR1B1, ALCAM, ALDOA, ANAPC11, ANAPC16, ANXA11, ANXA2, APLP2, APOC1, APOE, APRT, ARHGAP18, ARHGDIA, ARPC1B, ARPC2, ARPC3, ASAH1, ATP1B1, ATP1B3, ATP5F1A, ATP5F1B, ATP5F1E, ATP5MC1, ATP5MC3, ATP5ME, ATP6AP2, ATP6V0B, ATP6V0D1, ATP6V0E1, ATP6V1B2, ATP6V1G1, B2M, BAX, BEX4, BLVRB, BNIP3L, BRI3, CALM1, CALM3, CALR, CANX, CAP1, CAPG, CAPZA1, CAPZA2, CAT, CCDC88A, CD164, CD44, CD53, CD59, CD63, CD68, CD84, CD9, CD99, CDC37, CDC42, CFL1, CHCHD10, CHCHD2, CHI3L1, CITED2, CLTA, COMT, COPE, COX17, COX6C, COX8A, COXFA4, CPM, CREG1, CSDE1, CSTB, CTSA, CTSB, CTSD, CTSL, CTSS, CTSZ, CUTA, CXCL16, CYBA, CYP27A1, DAB2, DBI, DDAH2, DHRS9, DNPH1, DPP7, DRAP1, DSTN, DYNLL1, EIF5A, ELOB, ELOC, ENO1, EPB41L2, ERH, EVL, FERMT3, FKBP2, FKBP8, FTH1, FTL, GAPDH, GLIPR2, GNAI2, GPNMB, GPSM3, GPX1, GRB2, GRN, GSTO1, GTF3A, GUK1, GUSB, GYPC, H2AJ, H2AZ1, HADHB, HEXB, HLA-A, HM13, HMGN1, HNRNPC, HSP90B1, HSPA5, HSPA8, HSPB1, HSPE1, IFI27L2, IFI6, IFNGR2, IGSF6, IQGAP1, ISCU, ITGB1, ITGB2, JPT1, KDELR2, LAMP1, LAMP2, LAMTOR5, LAPTM5, LCP1, LDHA, LGALS1, LGALS9, LGMN, LILRB4, LIMS1, LIPA, LITAF, LPL, LRP1, LRPAP1, LRRFIP1, LSM4, LSP1, LY6E, M6PR, MACROH2A1, MDH1, MFSD1, MGAT1, MGLL, MGST3, MICOS10, MICOS13, MRPL20, MSN, MSR1, MYDGF, MYL6, MZT2B, NAA20, NAGK, NDUFA2, NDUFA6, NDUFAB1, NDUFB2, NDUFB9, NDUFS6, NEDD8, NICOL1, NOP10, NPC2, NUCKS1, OAZ1, OAZ2, OSTC, P4HB, PDIA3, PDIA6, PEBP1, PFN1, PGAM1, PGK1, PKM, PLA2G7, PLBD1, PLD3, PLEK, PLTP, POMP, PPDPF, PPIA, PRDX1, PRDX6, PRR13, PSAP, PSMA7, PTMS, RAB13, RAB1A, RAB7A, REEP5, RGS1, RHEB, RHOC, RNF13, RNF181, RNH1, RTN4, S100A11, SAMHD1, SCARB2, SDC2, SDCBP, SDF2L1, SEC61B, SELENOT, SELENOW, SERF2, SH3BGRL, SH3BGRL3, SLIRP, SMCO4, SMIM30, SMS, SNRPB, SNX3, SOD2, SPI1, SPP1, SQSTM1, SRI, SRP14, SSR4, ST13, STMN1, STX7, SUMO1, SYNGR2, TALDO1, TGIF1, TIMP2, TLN1, TMED10, TMED2, TMED9, TMEM147, TMEM230, TMEM59, TMSB4X, TPP1, TRAM1, TRAPPC1, TREM2, TSPO, TUBA1A, TUBA1B, TUBB, TXN, TYROBP, UBB, UBE2I, UBE2L3, UCP2, UQCRC2, USF2, VDAC1, VPS29, WDR1, YBX1, YWHAQ, YWHAZ, ZYX
Column: media-2.xlsx-LAM_genes_in_BHLHE4041_regulons-Unnamed_1
Caption: in (1) and refer to them as “LAM genes with promoters proxy-bound by BHLHE40/41” (**Supplementary Table 2**)

Genes (319): A2M, ACADVL, ACP5, ACTB, ACTR2, AIF1, AKR1A1, AKR1B1, ALCAM, ALDOA, ALOX5AP, ANAPC11, ANXA5, AP3S1, APOC1, APOE, APRT, ARF1, ARHGAP18, ARHGDIA, ARPC1B, ARRDC3, ASAH1, ATOX1, ATP1B1, ATP1B3, ATP5F1A, ATP5F1E, ATP5MC1, ATP5MC3, ATP5ME, ATP5MG, ATP6V0B, ATP6V0D1, ATP6V0E1, ATP6V1B2, ATP6V1F, ATP6V1G1, ATRAID, B2M, BAX, BBLN, BLOC1S1, BLVRB, BRI3, BSG, BTF3, BTG1, C11orf58, C19orf53, CALR, CANX, CAP1, CAPG, CCDC88A, CD164, CD44, CD52, CD59, CD63, CD68, CD9, CDC42, CEBPB, CEBPD, CFL1, CHI3L1, CHIT1, CHMP1B, CISD2, CITED2, CLTA, COMMD6, CORO1B, COX14, COX5A, COXFA4L3, CPM, CREG1, CSF1R, CSTB, CTSA, CTSB, CTSD, CTSL, CTSS, CTSZ, CUTA, CXCL16, CYSTM1, DAB2, DAD1, DBI, DDIT4, DDX5, DHRS9, DNAJA1, DNAJC8, DNPH1, DPP7, DRAP1, DSTN, DYNLL1, EEF1A1, EEF1B2, EEF1D, EGR1, EIF1, EIF3E, EIF4G2, EIF5, EIF5A, ELOB, EMP1, ENO1, EPB41L2, EVL, FABP5, FAU, FBP1, FDX1, FERMT3, FGL2, FGR, FKBP1A, FKBP5, FKBP8, FOS, FOSB, FTL, FUCA1, GAPDH, GLIPR2, GNG5, GPNMB, GPX1, GPX4, GRB2, GRN, GSN, GSTO1, GTF3A, GUSB, GYPC, H2AJ, H2AZ1, H3-3B, HERPUD1, HEXB, HLA-DMA, HLA-DPA1, HLA-DPB1, HLA-DQB1, HM13, HMGN1, HNRNPC, HSP90B1, HSPA5, HSPA8, HSPB1, HSPE1, IER2, IFNGR2, IL1RN, INSIG1, ISCU, ITGB1, ITGB2, JUNB, KLF2, LAMP1, LAMTOR5, LCP1, LDHA, LGALS3, LGALS9, LGMN, LILRB4, LIMS1, LIPA, LITAF, LMAN2, LPL, LRP1, LRRFIP1, LSP1, LTAP1, LY6E, M6PR, MACROH2A1, MDH1, MEF2C, MFSD1, MGAT1, MGLL, MGST2, MGST3, MICOS10, MICOS13, MOB1A, MRPL20, MS4A6A, MSR1, MYL6, MZT2B, NABP1, NAGK, NAMPT, NCF2, NDUFA2, NDUFA6, NDUFAB1, NDUFAF3, NDUFB2, NDUFB9, NDUFC2, NDUFS5, NDUFS6, NDUFV2, NICOL1, NOP10, NOP53, NUCKS1, OAZ2, OS9, OSTC, P4HB, PABPC1, PDIA3, PDIA6, PEBP1, PFN1, PHACTR1, PHPT1, PKM, PLBD1, PLD3, PLEKHB2, PLIN2, PPDPF, PPIA, PRDX1, PRDX5, PSAP, PTMA, RAB11A, RAB2A, RAB7A, RABAC1, RACK1, RARRES1, RGS1, RHEB, RHOB, RHOC, RNF13, RNF181, RNF7, RNH1, RSL1D1, RTN4, SCARB2, SDC2, SDCBP, SDF2L1, SERBP1, SERF2, SET, SF3B5, SNRPB, SOCS3, SOD2, SPARC, SQSTM1, SRGN, SRP14, SRSF3, SSR3, SSU72, STK17B, STMN1, STX7, TALDO1, TFRC, TGIF1, TIMM13, TIMM8B, TIMP2, TMBIM6, TMED10, TMED9, TMEM147, TMEM230, TNFAIP3, TPM4, TPP1, TPT1, TRAPPC1, TSC22D1, TUBA1B, TUBB, TXN, UBB, UBE2I, UCP2, UQCRC2, UQCRFS1, USF2, VDAC1, VKORC1, VPS29, VSIR, WDR1, YBX1, YWHAQ, YWHAZ, ZFP36L2, ZNF706, ZYX
Column: media-2.xlsx-LAM_genes_with_promoter_proxy-b-Human_lipid-associated_macrophage_LAM_genes_with_promoters_proxy-bound_by_BHLHE40_and_or_BHLHE41
Caption: in (1) and refer to them as “LAM genes with promoters proxy-bound by BHLHE40/41” (**Supplementary Table 2**)

Genes (125): AIF1, AKR1A1, AKR1B1, ALDOA, ANXA5, APRT, ARF1, ARHGDIA, ATOX1, ATP1B1, ATP1B3, ATP5ME, ATP6V0B, ATP6V0D1, ATP6V0E1, ATP6V1G1, ATRAID, BAX, BLOC1S1, BLVRB, BRI3, BSG, CALR, CANX, CD164, CD9, CFL1, CHIT1, CISD2, CITED2, CORO1B, COX14, CSF1R, CSTB, CTSA, CTSB, CTSD, CUTA, DAD1, DDX5, DNAJC8, DNPH1, DPP7, DRAP1, EEF1A1, EIF3E, ENO1, EVL, FKBP1A, FKBP8, GAPDH, GLIPR2, GPX1, GRB2, GTF3A, H2AZ1, HERPUD1, HEXB, HLA-DMA, HSP90B1, HSPA5, HSPB1, HSPE1, INSIG1, LAMP1, LAMTOR5, LCP1, LDHA, LGALS9, LIMS1, LIPA, LPL, LTAP1, M6PR, MEF2C, MFSD1, MGLL, MICOS10, MICOS13, MSR1, NCF2, NDUFB2, NDUFB9, NDUFS6, NICOL1, NOP10, PABPC1, PFN1, PHACTR1, PHPT1, PLD3, PLIN2, PPIA, PRDX1, PSAP, PTMA, RAB7A, RABAC1, RNH1, RTN4, SDCBP, SERBP1, SERF2, SET, SRGN, SSR3, STK17B, STMN1, STX7, TIMM13, TIMM8B, TIMP2, TMED10, TNFAIP3, TSC22D1, TUBA1B, TUBB, TXN, UCP2, UQCRC2, VDAC1, VKORC1, YBX1, ZFP36L2, ZNF706
Column: media-2.xlsx-LAM_genes_with_promoter_proxy-b-Unnamed_1
Caption: in (1) and refer to them as “LAM genes with promoters proxy-bound by BHLHE40/41” (**Supplementary Table 2**)

Genes (52): A2M, ALDOA, ATP1B1, ATP6V1F, BAX, BBLN, BCAP31, BRI3, BSG, CALM3, CHIT1, CLEC10A, COXFA4L3, CTSA, CTSB, CTSD, CTSL, CTSZ, DAB2, DNPH1, EEF1A1, EVL, FCN1, FERMT3, FTH1, FTL, FUCA1, HLA-DPA1, HLA-DPB1, HLA-DQA1, HLA-DQB1, HLA-DRA, HLA-DRB1, HLA-DRB5, KLF2, LAMP1, LGMN, LIPA, LTAP1, LY6E, MEF2C, PLA2G7, PLD3, PLIN2, S100A4, SDS, SPARC, STK17B, TIMM8B, TIMP3, TSC22D1, TSC22D3
Column: media-2.xlsx-Genes_in_most_significant_RRHO-Genes_in_most_significant_overlaps_from_rank-rank_hypergeometric_overlap_RRHO_analyses
Caption: in (1) and refer to them as “LAM genes with promoters proxy-bound by BHLHE40/41” (**Supplementary Table 2**)

Genes (217): ACADVL, ACP5, ACTB, ALDOA, ANAPC11, ANXA5, AP1S2, AP2S1, APLP2, ARPC1B, ARPC2, ARPC4, ATOX1, ATP1B1, ATP5MC1, ATP5MC3, ATP5ME, ATP6AP1, ATP6AP2, ATP6V0B, ATP6V0D1, ATP6V1G1, ATRAID, AURKAIP1, BAX, BBLN, BCAP31, BIRC3, BLOC1S1, BLVRB, BRI3, BSG, BTF3, C19orf53, CALM3, CALR, CAPG, CD36, CD59, CD63, CD68, CD74, CDC37, CFL1, CHCHD10, CISD2, CITED2, CLEC10A, COMT, CORO1B, COX14, COX5A, COX8A, CREG1, CSTB, CTSA, CTSB, CTSD, CTSL, CTSZ, CUTA, CXCL8, CXCR4, CYBA, CYP27A1, DAB2, DAD1, DNPH1, DYNLL1, EEF1A1, EEF1B2, EIF1, EIF3E, EIF5A, EMP1, ENO1, EVL, FERMT3, FEZ2, FKBP1A, FKBP5, FOSB, FTL, FUCA1, GNG5, GRN, GUK1, GUSB, H2AZ1, H3-3B, HEXB, HLA-DMA, HLA-DPA1, HLA-DPB1, HLA-DQA1, HLA-DQB1, HLA-DRA, HLA-DRB1, HLA-DRB5, HM13, HSP90B1, HSPA5, HSPA8, HSPB1, HSPE1, IFI6, IFNGR2, IL1RN, INSIG1, ISCU, ITGB2, KLF2, LAMP1, LAMTOR5, LAPTM5, LGALS3, LGMN, LIPA, LMAN2, LRPAP1, LSM4, LSP1, LY6E, M6PR, MCL1, MEF2C, MFSD1, MGAT1, MGLL, MICOS10, MMP9, MRPL20, MZT2B, NACA, NCF2, NDUFA2, NDUFAB1, NDUFAF3, NDUFB2, NDUFB4, NDUFB9, NDUFC2, NDUFS5, NDUFS6, NEDD8, NENF, NFKBIA, NICOL1, NOP10, NOP53, NPC2, OS9, P4HB, PABPC1, PDIA3, PDIA6, PFN1, PGAM1, PGK1, PHPT1, PKM, PLA2G7, PLBD1, PLD3, PPP1CA, PRDX5, PSAP, PSMA7, PSMB6, RABAC1, RGCC, RHOB, RNH1, RSL24D1, S100A11, SAT1, SCARB2, SDF2L1, SDS, SEC61B, SELENOW, SERF2, SERPINA1, SF3B5, SNRPB, SNX3, SOCS3, SPARC, SPI1, SRSF3, SSU72, SYF2, SYNGR2, TGOLN2, TIMM13, TIMM8B, TIMP2, TIMP3, TMBIM6, TMED9, TMEM147, TMEM230, TMEM59, TNFAIP3, TRAPPC1, TSC22D1, TSC22D3, TUBA1A, TUBA1B, TUBB, TXN, TYROBP, UBB, UQCR10, WDR1, YBX1, ZYX
Column: media-2.xlsx-Genes_in_most_significant_RRHO-Unnamed_2
Caption: in (1) and refer to them as “LAM genes with promoters proxy-bound by BHLHE40/41” (**Supplementary Table 2**)

Genes (281): ABRACL, ACADVL, ACP5, AKR1A1, AKR1B1, ALDOA, ANAPC11, ANXA2, ANXA5, AP1S2, AP2S1, AP3S1, APLP2, ARF1, ARHGDIA, ARPC1B, ARPC2, ARPC4, ASAH1, ATOX1, ATP1B1, ATP1B3, ATP5F1A, ATP5F1D, ATP5F1E, ATP5MC1, ATP5MC3, ATP5PB, ATP6AP1, ATP6AP2, ATP6V0B, ATP6V0D1, ATP6V0E1, ATP6V1B2, ATP6V1F, ATP6V1G1, ATRAID, AURKAIP1, B2M, BAX, BBLN, BCAP31, BEX4, BIRC3, BLOC1S1, BLVRB, BRI3, BSG, BTF3, BTG1, C19orf53, CALM3, CALR, CANX, CAPG, CD36, CD53, CD59, CD63, CD68, CD74, CD84, CDC37, CFL1, CHCHD10, CISD2, CITED2, CLEC10A, CLTA, COMT, CORO1B, COX14, COX17, COX5A, COX6A1, COX6C, COX8A, CPM, CREG1, CSNK2B, CSTB, CTSA, CTSB, CTSD, CTSL, CTSS, CTSZ, CUTA, CXCL8, CXCR4, CYBA, CYSTM1, DAB2, DAD1, DDIT4, DNPH1, DPP7, DSTN, DYNLL1, EEF1A1, EEF1B2, EGR1, EIF1, EIF3E, EIF5A, EMP1, ENO1, FABP5, FERMT3, FKBP1A, FKBP5, FOSB, FTL, FUCA1, GAPDH, GNG5, GPNMB, GPX4, GRN, GSTO1, GUK1, GUSB, GYPC, H3-3B, HADHB, HERPUD1, HEXB, HLA-DMA, HLA-DPA1, HLA-DPB1, HLA-DQA1, HLA-DQB1, HLA-DRA, HLA-DRB1, HLA-DRB5, HM13, HSP90B1, HSPA5, HSPA8, HSPE1, IER2, IFI6, IFITM2, IFNGR2, IL1RN, INSIG1, ISCU, ITGB2, JPT1, JUNB, KDELR2, KLF2, LAMP1, LAMP2, LAMTOR5, LAPTM5, LGALS3, LGMN, LIPA, LMAN2, LPL, LRP1, LRPAP1, LSM4, LTAP1, LY6E, M6PR, MCL1, MDH1, MFSD1, MGAT1, MGLL, MGST3, MICOS10, MMP9, MSR1, NCF2, NDUFA2, NDUFAB1, NDUFAF3, NDUFB2, NDUFB4, NDUFB9, NDUFC1, NDUFC2, NDUFS5, NDUFS6, NEDD8, NENF, NFKBIA, NICOL1, NOP10, NOP53, NPC2, OS9, OSTC, P4HB, PABPC1, PARK7, PDIA3, PDIA6, PEBP1, PFN1, PGAM1, PGK1, PHPT1, PKM, PLA2G7, PLBD1, PLD3, PLEKHB2, PLIN2, PNRC1, PRDX1, PRDX5, PSAP, PSMA7, PSMB3, PSMB6, PSMD8, RAB1A, RAB2A, REEP5, RNF13, RNF7, RNH1, RSL24D1, RTN4, S100A11, SAT1, SCARB2, SDC2, SDF2L1, SDS, SEC61B, SELENOT, SELENOW, SERF2, SERPINA1, SF3B5, SNX3, SOCS3, SPARC, SPCS2, SQSTM1, SRSF3, SSU72, SYF2, TALDO1, TGIF1, TGOLN2, TIMM13, TIMM8B, TIMP2, TIMP3, TMBIM6, TMED10, TMED2, TMED9, TMEM147, TMEM230, TMEM59, TNFAIP3, TRAM1, TREM2, TRMT112, TSC22D1, TSC22D3, TUBA1A, TUBA1B, TUBB, TXN, TYROBP, UBB, UBE2L3, UQCR10, UQCRC2, UQCRQ, VDAC1, WDR1, YBX1
Column: media-2.xlsx-Genes_in_most_significant_RRHO-Unnamed_4
Caption: in (1) and refer to them as “LAM genes with promoters proxy-bound by BHLHE40/41” (**Supplementary Table 2**)

Genes (29): AHNAK, APOE, BIRC3, CAPG, CD9, CHI3L1, CHIT1, CLEC10A, CSTB, CTSL, CXCL8, EGR1, FABP4, FABP5, FCN1, FDX1, FN1, FOSB, GPNMB, KLF2, LGALS3, LIPA, LYVE1, PHACTR1, PLA2G7, SOCS3, SPP1, TNFAIP3, TREM2
Column: media-2.xlsx-Genes_in_most_significant_RRHO-Unnamed_6
Caption: in (1) and refer to them as “LAM genes with promoters proxy-bound by BHLHE40/41” (**Supplementary Table 2**)

Genes (31): AIF1, ATP1B1, BIRC3, CD14, CD164, CD74, CEBPD, CLEC10A, COXFA4L3, CSF1R, CXCL8, CXCR4, FCGR2B, FCN1, FN1, FOLR2, FOSB, HLA-DRA, IFITM2, KLF2, LAMP1, LST1, LYVE1, MS4A6A, NFKBIA, PHACTR1, RNASE6, TNFAIP3, VSIG4, ZFP36, ZFP36L2
Column: media-2.xlsx-Genes_in_most_significant_RRHO-Unnamed_8
Caption: in (1) and refer to them as “LAM genes with promoters proxy-bound by BHLHE40/41” (**Supplementary Table 2**)

Genes (33): ACP5, AHNAK, APOE, AREG, ASAH1, ATP1B1, BIRC3, CCL18, CD68, CD9, CEBPD, CLEC10A, CXCL8, EGR1, EMP3, FABP4, FCN1, FN1, FOS, FOSB, GPNMB, HLA-DQA1, KLF2, LIPA, LPL, LST1, LYVE1, NFKBIA, NUPR1, PHACTR1, SOCS3, TREM2, ZFP36L2
Column: media-2.xlsx-Genes_in_most_significant_RRHO-Unnamed_10
Caption: in (1) and refer to them as “LAM genes with promoters proxy-bound by BHLHE40/41” (**Supplementary Table 2**)

Genes (529): A2M, ABRACL, ACADVL, ACP5, ACTB, ACTG1, ACTR2, ACTR3, ADA2, AHNAK, AIF1, AKR1A1, AKR1B1, ALCAM, ALDOA, ALOX5AP, ANAPC11, ANAPC16, ANXA11, ANXA2, ANXA5, AP1S2, AP2S1, AP3S1, APLP2, APOC1, APOE, APRT, AREG, ARF1, ARHGAP18, ARHGDIA, ARL6IP1, ARPC1B, ARPC2, ARPC3, ARPC4, ARPC5, ARRDC3, ASAH1, ATOX1, ATP1B1, ATP1B3, ATP5F1A, ATP5F1B, ATP5F1D, ATP5F1E, ATP5IF1, ATP5MC1, ATP5MC3, ATP5ME, ATP5MG, ATP5PB, ATP6AP1, ATP6AP2, ATP6V0B, ATP6V0D1, ATP6V0E1, ATP6V1B2, ATP6V1F, ATP6V1G1, ATRAID, AURKAIP1, B2M, BAX, BBLN, BCAP31, BEX4, BIRC3, BLOC1S1, BLVRB, BNIP3L, BRI3, BSG, BTF3, BTG1, C11orf58, C19orf53, CALM1, CALM3, CALR, CANX, CAP1, CAPG, CAPZA1, CAPZA2, CAT, CCDC88A, CCL18, CD14, CD164, CD36, CD44, CD52, CD53, CD59, CD63, CD68, CD74, CD84, CD9, CD99, CDC37, CDC42, CEBPB, CEBPD, CFL1, CFP, CHCHD10, CHCHD2, CHI3L1, CHIT1, CHMP1B, CISD2, CITED2, CLEC10A, CLTA, COMMD6, COMT, COPE, CORO1B, COX14, COX17, COX5A, COX6A1, COX6C, COX8A, COXFA4, COXFA4L3, CPM, CREG1, CSDE1, CSF1R, CSNK2B, CST3, CSTB, CTSA, CTSB, CTSD, CTSL, CTSS, CTSZ, CUTA, CXCL16, CXCL8, CXCR4, CYBA, CYP27A1, CYSTM1, DAB2, DAD1, DBI, DDAH2, DDIT4, DDX5, DHRS9, DNAJA1, DNAJC8, DNPH1, DPP7, DRAP1, DSTN, DYNLL1, DYNLRB1, EEF1A1, EEF1B2, EEF1D, EGR1, EIF1, EIF2S2, EIF3E, EIF4G2, EIF5, EIF5A, ELOB, ELOC, EMP1, EMP3, ENO1, ENY2, EPB41L2, ERH, EVL, FABP4, FABP5, FAU, FBP1, FCER1A, FCGR2A, FCGR2B, FCN1, FDX1, FERMT3, FEZ2, FGL2, FGR, FKBP1A, FKBP2, FKBP5, FKBP8, FLNA, FN1, FOLR2, FOS, FOSB, FTH1, FTL, FUCA1, GAPDH, GLIPR2, GLUL, GNAI2, GNAI3, GNG5, GPNMB, GPSM3, GPX1, GPX4, GRB2, GRN, GSN, GSTO1, GTF3A, GUK1, GUSB, GYPC, H2AJ, H2AZ1, H3-3B, HADHB, HERPUD1, HEXB, HLA-A, HLA-DMA, HLA-DPA1, HLA-DPB1, HLA-DQA1, HLA-DQB1, HLA-DRA, HLA-DRB1, HLA-DRB5, HM13, HMGN1, HNRNPC, HSP90B1, HSPA5, HSPA8, HSPB1, HSPE1, IER2, IFI16, IFI27L2, IFI6, IFITM2, IFNGR2, IGSF6, IL1RN, INSIG1, IQGAP1, ISCU, ITGB1, ITGB2, ITM2B, JAML, JPT1, JUNB, KDELR2, KLF2, LAMP1, LAMP2, LAMTOR5, LAPTM5, LCP1, LDHA, LGALS1, LGALS3, LGALS9, LGMN, LILRB4, LIMS1, LIPA, LITAF, LMAN2, LPL, LRP1, LRPAP1, LRRFIP1, LSM4, LSP1, LST1, LTA4H, LTAP1, LY6E, LYVE1, M6PR, MACROH2A1, MAFB, MCL1, MDH1, MEF2C, MFSD1, MGAT1, MGLL, MGST2, MGST3, MICOS10, MICOS13, MMP9, MOB1A, MRPL20, MS4A6A, MSN, MSR1, MTPN, MYDGF, MYL6, MZT2B, NAA20, NABP1, NACA, NAGK, NAMPT, NCF2, NDUFA13, NDUFA2, NDUFA6, NDUFAB1, NDUFAF3, NDUFB2, NDUFB4, NDUFB5, NDUFB9, NDUFC1, NDUFC2, NDUFS5, NDUFS6, NDUFV2, NEDD8, NENF, NFKBIA, NICOL1, NOP10, NOP53, NPC2, NUCKS1, NUPR1, OAZ1, OAZ2, OS9, OSTC, P4HB, PABPC1, PARK7, PDIA3, PDIA6, PEBP1, PFN1, PGAM1, PGK1, PHACTR1, PHLDA1, PHPT1, PKM, PLA2G7, PLBD1, PLD3, PLEK, PLEKHB2, PLIN2, PLTP, PNRC1, POMP, PPDPF, PPIA, PPP1CA, PRDX1, PRDX5, PRDX6, PRR13, PSAP, PSMA4, PSMA7, PSMB3, PSMB6, PSMD8, PTMA, PTMS, RAB11A, RAB13, RAB1A, RAB2A, RAB7A, RABAC1, RACK1, RAD23A, RARRES1, REEP5, RGCC, RGS1, RHEB, RHOB, RHOC, RHOG, RNASE1, RNASE6, RNF13, RNF181, RNF7, RNH1, RSL1D1, RSL24D1, RTN4, S100A11, S100A4, SAMHD1, SAT1, SCARB2, SDC2, SDCBP, SDF2L1, SDS, SEC61B, SELENOT, SELENOW, SEPTIN7, SERBP1, SERF2, SERPINA1, SET, SF3B5, SH3BGRL, SH3BGRL3, SH3GLB1, SKP1, SLC25A6, SLC66A3, SLIRP, SMCO4, SMIM30, SMS, SNRPB, SNX10, SNX3, SOCS3, SOD2, SPARC, SPCS2, SPG21, SPI1, SPP1, SQSTM1, SRGN, SRI, SRP14, SRP9, SRSF3, SSR3, SSR4, SSU72, ST13, STK17B, STMN1, STX7, SUMO1, SYF2, SYNGR2, TACC1, TALDO1, TAX1BP1, TFRC, TGIF1, TGOLN2, TIMM13, TIMM8B, TIMP1, TIMP2, TIMP3, TLN1, TMBIM6, TMED10, TMED2, TMED9, TMEM147, TMEM230, TMEM59, TMSB4X, TNFAIP3, TPM4, TPP1, TPT1, TRAM1, TRAPPC1, TREM2, TRMT112, TSC22D1, TSC22D3, TSPO, TUBA1A, TUBA1B, TUBB, TXN, TYROBP, UBA52, UBB, UBE2I, UBE2L3, UCP2, UFC1, UQCR10, UQCRB, UQCRC2, UQCRFS1, UQCRQ, USF2, VDAC1, VIM, VKORC1, VPS29, VSIG4, VSIR, WDR1, XRCC5, YBX1, YWHAQ, YWHAZ, ZFP36, ZFP36L2, ZNF706, ZYX
Column: media-1.xlsx-LAM_genesets-Unnamed_3
Caption: mouse scRNA-seq macrophage/microglia datasets from healthy and diseased brains and other lipid-rich tissues (Methods, **Supplementary Table 1**)

Genes (306): ACACA, ACTR3B, ADARB1, ADCY3, ADSS1, ALDOA, ANKH, ANKRD55, ANXA3, ANXA5, APBB2, APLP2, APOC1, APOC4, APOE, AQP6, ARRDC4, ASB10, ATF3, ATOX1, ATP1A3, ATP1B3, ATP5MF, ATP6V0C, ATP6V0D2, ATP6V0E1, ATP6V1C1, ATP6V1F, AXL, B2M, BAIAP2L2, BAMBI, BCL2A1, BHLHE40, BRI3BP, CADM1, CAPG, CCK, CCL15, CCL18, CCL23, CCL3, CCL3L1, CCL3L3, CCL4, CCL4L2, CCR5, CD164, CD200R1, CD200R1L, CD300LB, CD33, CD34, CD5, CD52, CD63, CD72, CD74, CD83, CD84, CD9, CH25H, CHST11, CHST2, CLEC7A, CMTM6, COLEC12, CORO2A, COX4I1, COX6A1, COX6A2, COX7A2L, COX8A, CPD, CREB3L2, CREG1, CRLF2, CRYBB1, CSF1, CSF1R, CSF2RA, CST7, CSTB, CTSA, CTSB, CTSD, CTSE, CTSS, CTSZ, CX3CR1, CXCL14, CXCL16, CXCR4, CYBB, DHRS3, DKK2, DNAJB14, DPP7, DPYS, ECM1, EEF1B2, EEF1G, EEF2, EGLN3, EPHX1, FABP3, FABP5, FAM20C, FAU, FBLIM1, FCER1G, FGL2, FLT1, FTH1, FTL, FUCA1, FXYD6, GALK1, GAS2L3, GBA1, GHR, GLA, GLB1, GLIPR1, GLUL, GM2A, GNAS, GOT1, GPNMB, GPR137C, GPR34, GPR65, GRN, GSTM3, GSTO1, GUSB, HEXA, HIF1A, HINT1, HLA-DQB1, HMGN3, HPSE, IFI27L2, IFI44, IGF1, IL18BP, IL4I1, INF2, ITGAX, KCNJ2, KCNMA1, KIAA1217, KIF1A, LDHA, LDLRAD3, LGALS3BP, LGI2, LGMN, LOX, LPCAT2, LPL, LRPAP1, MAF, MAFF, MAMDC2, MAN2B1, MARCKS, MATN4, MIF, MPEG1, MRPL54, MYO1E, MYO5A, NACA, NAGLU, NCEH1, NDUFA1, NDUFA6, NDUFS6, NEXN, NICOL1, NPC2, NRP1, P2RY12, P2RY13, PDCD1, PDGFRL, PEA15, PERP, PFDN5, PGAM1, PGAM4, PGK1, PIGY, PLAUR, PLBD2, PLD3, PLEKHH2, PLIN2, PPT1, PRDX1, PRDX4, PRMT2IP, PRR5L, PSAT1, PTCHD1, RAMP1, RFTN1, RGS2, RHOB, RNASET2, RPL10, RPL10A, RPL11, RPL12, RPL13, RPL13A, RPL14, RPL18, RPL18A, RPL22L1, RPL23, RPL3, RPL32, RPL35, RPL37A, RPL38, RPL4, RPL5, RPL6, RPL8, RPLP1, RPS11, RPS12, RPS14, RPS15, RPS15A, RPS16, RPS18, RPS19, RPS20, RPS21, RPS24, RPS25, RPS27A, RPS28, RPS4X, RPS5, RPS8, RPS9, RPSA, SAMD4A, SCARB1, SCD, SCPEP1, SDF2L1, SDF4, SELPLG, SERINC3, SERPINE2, SH3PXD2B, SHISA5, SLAMF9, SLC11A1, SLC25A47, SLC2A1, SLCO2B1, SOAT1, SORBS3, SPARC, SPP1, SRGAP2, SRGAP2B, SRGAP2C, SSR4, ST14, ST8SIA6, STING1, SULF2, SYNGR1, TAF10, TCAP, TIMP2, TLR2, TMED3, TMEM119, TMEM163, TMEM176A, TMEM205, TNFSF8, TOX2, TPD52, TPI1, TPT1, TREM2, TSPO, TTYH2, TXNIP, TYROBP, UBA52, UQCR11, USE1, USP12, VAT1, VPS13C, ZNF618
Column: media-1.xlsx-LAM_genesets-Unnamed_4
Caption: mouse scRNA-seq macrophage/microglia datasets from healthy and diseased brains and other lipid-rich tissues (Methods, **Supplementary Table 1**)

Genes (516): ABCA1, ABCG1, ABHD12, ACER3, ACP5, ACVRL1, ADAM15, ADAM8, ADGRE1, AIF1, AKR1A1, ALCAM, ALDH2, ALDOA, ALOX5AP, ANAPC13, ANGPTL2, ANPEP, ANXA1, ANXA3, ANXA4, ANXA5, AP1S1, AP2M1, APBB2, APLP2, APOBEC1, APOBR, APOE, APP, APRT, ARF1, ARHGDIA, ARL11, ARPC1B, ARPC2, ARRB2, ASAH1, ATF3, ATF6B, ATOX1, ATP13A2, ATP1A1, ATP5IF1, ATP6AP1, ATP6AP2, ATP6V0B, ATP6V0D1, ATP6V0E1, ATP6V1C1, ATP6V1F, ATP6V1G1, AXL, BAG1, BASP1, BAX, BLNK, BLVRA, BLVRB, BRI3, BRK1, BSG, C1D, C1QA, C1QB, C1QC, C1orf54, C3AR1, C5AR1, CADM1, CALM3, CALR, CAMK1, CAPG, CAPNS1, CAPZA2, CARD19, CD14, CD300A, CD300LB, CD300LD, CD36, CD48, CD63, CD72, CD81, CD9, CDC42, CDK6, CEBPA, CKB, CLEC12A, CLEC4C, CLEC4D, CLEC5A, CLIC1, CLIC4, CLN8, CLPTM1L, CMTM3, CNDP2, CNPY2, COMMD1, COTL1, COX5A, COX7A2, COXFA4L3, CPD, CPQ, CREG1, CRELD2, CRLF2, CSF1R, CSF2RA, CSF2RB, CST3, CSTB, CTSA, CTSB, CTSC, CTSD, CTSH, CTSS, CTSZ, CTTNBP2NL, CUEDC2, CUX1, CX3CR1, CXCL16, CYB5R3, CYBA, CYBB, CYFIP1, CYTH4, DAB2, DAGLB, DBI, DCAKD, DDOST, DEGS1, DHRS1, DHRS3, DNAJB11, DNASE1L1, DNASE2, DNMT3A, DOK3, DPEP2, DPYSL2, DSTN, DTNBP1, DUSP1, DYNLL1, DYNLL2, DYNLT3, ECM1, EFHD2, EHD4, EIF4EBP1, ELOVL1, EMC2, EMC7, EMP1, EMP3, EPN1, ERP29, ERP44, ESD, EVI2A, F11R, FABP5, FCER1G, FCGR1A, FCGR2A, FCGR2B, FCGR2C, FCGR3A, FCGR3B, FCRL4, FES, FKBP1C, FKBP2, FN1, FUCA1, FUCA2, GABARAP, GADD45G, GAPDH, GATM, GBA1, GCLM, GCSH, GDE1, GET3, GGH, GLIPR1, GLMP, GLTP, GNA12, GNAS, GNG5, GNGT2, GNS, GPNMB, GPR137B, GPX1, GPX4, GRN, GSN, GSTM1, GSTO1, GUSB, HAVCR2, HCK, HEBP1, HEXA, HEXB, HGSNAT, HINT1, HMGCL, HPGDS, HSD17B4, HSP90B1, HSPA5, IER3IP1, IGF1, IGSF8, IL10RB, IQGAP1, IRF5, IRF8, ITGA5, ITGAX, ITGB5, ITM2C, KCNK13, KCNN4, LAIR1, LAMP1, LAMP2, LAMTOR1, LAMTOR3, LAMTOR4, LAMTOR5, LAT2, LCP1, LEPROT, LGALS1, LGALS3, LGMN, LHFPL2, LILRA1, LILRA2, LILRB1, LILRB2, LIPA, LMAN1, LMNA, LMO2, LPL, LRP1, LRPAP1, LRRC25, LTBR, LY86, LY96, M6PR, MAFB, MAN2B1, MAP1LC3A, MAPK3, MCEE, MCFD2, METRNL, MFSD1, MFSD11, MFSD12, MGST3, MILR1, MMP12, MMP14, MPEG1, MRPL42, MRPL51, MRPL52, MRPS18B, MS4A6A, MS4A6E, MS4A7, MT1A, MT1X, MTMR10, MVP, MYADM, MYDGF, MYLIP, MYO1E, MYOF, NAA50, NAGLU, NCEH1, NCF1, NCF2, NCF4, NCKAP1L, NDRG1, NDUFA1, NDUFA12, NDUFA2, NDUFB8, NDUFC1, NDUFC2, NDUFC2-KCTD14, NECAP2, NEDD8, NENF, NES, NMT1, NOSTRIN, NPC2, NPTN, NRP1, NUCB1, NUCB2, NUDT9, OLFML3, P2RX4, P2RY6, PACSIN2, PARVB, PCMT1, PDGFA, PDGFB, PDIA3, PDIA6, PDLIM4, PDLIM7, PEA15, PEDS1, PGAM1, PGAP2, PGD, PITPNA, PKIB, PKM, PLA2G15, PLA2G7, PLBD2, PLD3, PLEKHB2, PLEKHO1, PLIN2, PLIN3, PLP2, PLTP, PNP, PON2, PPFIA4, PPT1, PRDX1, PRDX4, PRKCD, PSAP, PSMB5, PSMB6, PSMD1, PSMD6, PSMD8, PTPN6, PTRHD1, RAB10, RAB1A, RAB3IL1, RAB7B, RABAC1, RAC1, RALB, RASSF3, RCAN1, REEP5, RENBP, REXO2, RGS1, RGS10, RHOC, RNF13, RNH1, ROMO1, RPN1, RRBP1, RSU1, RTN4, S100A1, SAP30, SAT1, SCARB2, SCOC, SCPEP1, SDC3, SDC4, SDCBP, SDF2L1, SDHB, SERF2, SERPINB6, SERPINE1, SGK1, SGPL1, SH2D1B, SH3BGRL, SH3GLB1, SIGMAR1, SIRPA, SIRPB1, SIRPG, SIRT2, SKAP2, SLAMF7, SLAMF9, SLC11A1, SLC15A3, SLC25A11, SLC27A1, SLC29A1, SLC35B1, SLC35E4, SLC37A2, SLC48A1, SLC66A3, SLC6A6, SLC7A7, SLIRP, SMIM14, SMIM7, SNAPC5, SNX3, SNX5, SOCS3, SPCS1, SPI1, SPP1, SPR, SPSB2, SPTSSA, SQSTM1, SSR4, STX3, STX4, SYNGR1, TAF9, TALDO1, TBCB, TCIRG1, TF, TGFBI, TGFBR1, TIMP2, TIPE2, TM2D2, TMBIM1, TMBIM4, TMED10, TMED3, TMED9, TMEM106A, TMEM109, TMEM119, TMEM141, TMEM14C, TMEM256, TMEM37, TMEM86A, TMX4, TNFAIP2, TNFSF12, TNFSF13B, TPD52, TPI1, TPM4, TPP1, TPPP3, TRAPPC2L, TREM2, TRIM35, TRIM47, TSPAN17, TSPAN31, TSPAN4, TSPO, TUBB2A, TUBB6, TXN, TXNDC17, TYROBP, UAP1L1, UBL5, UCP2, UFSP2, UNC93B1, UQCR11, UQCRB, USF2, VAMP3, VAMP8, VAT1, VDAC1, VIM, VMA21, VPS29, VTI1B, WDR83OS, XBP1, YWHAE, YWHAH, ZEB2, ZMYND15
Column: media-1.xlsx-LAM_genesets-Unnamed_5
Caption: mouse scRNA-seq macrophage/microglia datasets from healthy and diseased brains and other lipid-rich tissues (Methods, **Supplementary Table 1**)

Genes (18): BHLHE41, CEBPB, CEBPD, EGR1, EID1, ELF1, HIF1A, ID2, JUNB, MAF, MAFB, MEF2A, MEF2C, NACA, POU2F2, RBPJ, SPI1, TCF4
Column: media-1.xlsx-LAM_TFs-Candidate_human_and_mouse_LAM_TFs_nominated_in_more_than_half_human_and_mouse_GRNs_respectively_listed_in_alphabetical_order
Caption: mouse scRNA-seq macrophage/microglia datasets from healthy and diseased brains and other lipid-rich tissues (Methods, **Supplementary Table 1**)

Genes (14): ABCA1, ABCG1, APOE, BHLHE40, BHLHE41, CTSB, CTSZ, FABP5, GAPDH, GPNMB, LPL, NR1H3, SPP1, TREM2
Column: media-6.xlsx-RT-qPCR_primers-Sequences_of_primers_used_for_RT-qPCR
Caption: single-stranded oligodeoxynucleotides (ssODNs), and PCR primers used for CRISPR/Cas9-mediated HDR can be found in **Supplementary Table 6**

Paper: PMC9948946
